Paper: PMC5137984
Gene lists read by software from the paper's tables and supplementary files (Rummagene). Names were converted to human gene symbols, whatever the organism studied; row order is not kept.

Column: fso-02-87-s1.docx-0-Nearby_genes
Caption: Click here for additional data file
Genes (55): ADNP, AR, CCHCR1, CTBP2, DAB2IP, EBF2, EEFSEC, FARP2, FERMT2, FGF10, FOXP4, GOLPH3L, HLA-DRA, HNF1B, HTR3B, IRX4, ITGA6, JAZF1, KRT8, LDAH, LMTK2, MLPH, MMP7, MSMB, MYO6, NEDD9, NKX3-1, NOL10, NOTCH4, NUDT11, PDLIM5, PEX14, PHLPP2, RAD23B, RAD51B, RFX6, SIX1, SLC22A3, SLC25A37, SLC41A1, SP8, TBX1, TBX5, TERT, TET2, THADA, TMPRSS2, TNRC6B, TNS3, TRIM31, TRIM8, XAGE3, ZBTB38, ZGPAT, ZNF652
